Paper: PMC4972864
Gene lists read by software from the paper's tables and supplementary files (Rummagene). Names were converted to human gene symbols, whatever the organism studied; row order is not kept.

Column: 40778_2016_Article_49.nxml--Mutated_gene_s
Caption: toxic functions—or a combination of both—remains unresolved in the majority of neurodegenerative conditions (Fig. **1**)  Summary of studies using hiPSC-derived astrocyte to investigate disease mechanismsAPPSOD1, C9orf72, sporadic casesTARDBPHRASTrisomy of Chr 21HttMECP2SMN1
Genes (5): APP HRAS MECP2 SMN1 TARDBP
